Paper: PMC11263684 (part 2 of 8)
Source: Rummagene, which extracts columns of genes from supplementary tables. Genes are given as human symbols even where the study used another organism, and not in the table's order.

Column: 12276_2024_1259_MOESM2_ESM.xlsx-HCC_main-ISG_T_cell
Genes (372): A1BG, ABHD17A, ACTN4, ADD1, ADGRG1, AHNAK, AHSG, AKNA, ALB, ALOX5AP, AMBP, ANKRD37, ANP32B, ANXA2R, APOA1, APOA2, APOB, APOC1, APOC2, APOC3, APOE, APOH, APOL2, APOL6, AREG, ARL4C, ARLN, ATF3, ATOX1, B2M, BAG3, BHLHE40, BPTF, BST2, BTG2, C3, CALCOCO2, CALM2, CANX, CARD16, CASP1, CASP4, CBLB, CCL3, CCL4, CCL4L2, CD38, CD48, CD52, CD63, CD69, CD7, CD83, CES1, CHMP5, CHST12, CIMAP1B, CITED2, CKS2, CLEC2B, CLU, CMPK2, COX5A, CST3, CST7, CTDSP1, CTLA4, CTSD, CTSW, CYTH1, DCXR, DDIT3, DDIT4, DDX60, DDX60L, DHX58, DNAJA1, DRAP1, DUSP1, DUSP2, DYNLT1, EEF2, EFHD2, EGR1, EIF1AY, EIF2AK2, EIF4A1, EIF4A3, EIF4G1, EMD, ENO1, EPSTI1, ETV7, FABP1, FABP5, FBXO6, FGB, FGFBP2, FGG, FLNA, FN1, FOS, FOSB, FTL, FUS, GADD45B, GADD45G, GAPDH, GBP1, GBP2, GBP4, GBP5, GEM, GIMAP7, GNG5, GNLY, GRK2, GSDMD, GSTK1, GTF2B, GZMB, GZMK, H2AX, H3-3B, HAPLN3, HELZ2, HERC5, HERC6, HERPUD1, HLA-C, HLA-DQA2, HLA-E, HM13, HNRNPUL1, HOPX, HP, HSH2D, HSP90AB1, HSP90B1, HSPA6, IDH2, IER2, IER5, IFI16, IFI27, IFI35, IFI44, IFI44L, IFI6, IFIH1, IFIT1, IFIT2, IFIT3, IFIT5, IFITM1, IFITM2, IFITM3, IFNG, IFRD1, IGF2R, IL15RA, IQGAP1, IRF1, IRF2, IRF7, IRF9, ISG15, ISG20, ITGA4, ITGB1, ITK, ITM2A, JUN, JUNB, KAT6B, KLF3, KLRD1, KLRG1, LAG3, LAMP3, LAP3, LCP1, LEPROTL1, LGALS3BP, LGALS9, LIMS1, LITAF, LY6E, LYSMD2, MAPK1, MARCKSL1, MCL1, MT-ATP6, MT-ATP8, MT-CO1, MT-CO2, MT-CO3, MT-CYB, MT-ND1, MT-ND2, MT-ND3, MT-ND4, MT-ND4L, MT-ND5, MT-ND6, MT2A, MTDH, MTHFD2, MX1, MX2, MYD88, MYH9, MYL12A, N4BP1, NAPA, NASP, NFKBIA, NKG7, NME2, NMI, NR4A1, NT5C3A, NUB1, NUMA1, OAS1, OAS2, OAS3, OASL, ODC1, ODF2L, OFD1, ORM1, OSBPL8, P4HB, PABPC1, PALM2AKAP2, PARP10, PARP12, PARP14, PARP9, PBXIP1, PCBP1, PDE4D, PEBP1, PFKL, PHF11, PHPT1, PKM, PLAAT4, PLSCR1, PMAIP1, PNPT1, POLR1F, PPM1K, PPP1R10, PRKCH, PRMT9, PRPF8, PSMA2, PSMA3, PSMA6, PSMB10, PSMB8, PSMB9, PSME1, PSME2, PTPN2, RARRES2, RASD1, RBCK1, RBP4, RCN2, RIGI, RNF213, RPL22L1, RPS26, RPS29, RSAD2, RTP4, S100A10, S100A4, SAMD9, SAMD9L, SAMHD1, SAP18, SAT1, SELENOK, SELENOP, SEPTIN9, SERPINA1, SERTAD1, SF3A1, SHFL, SHISA5, SIPA1, SLC25A28, SLC38A5, SLFN5, SMARCA2, SMCHD1, SNX6, SNX9, SOCS1, SOCS3, SP100, SP110, SP140L, SPATS2L, SPTAN1, SPTBN1, SRRM2, SRSF7, STAT1, STAT2, STK10, SUB1, SUN2, SUPT3H, TAGAP, TANK, TAP1, TBC1D1, TF, TGFB1, TGIF1, TLE5, TMC8, TMEM123, TMEM126B, TMEM140, TMSB10, TNFRSF1B, TNFRSF9, TNFSF10, TNIK, TOX, TPST2, TRAFD1, TRIM21, TRIM22, TRIM25, TRIM38, TTR, TUBA1C, TUBB, TUBB4B, TYMP, UBALD2, UBB, UBE2L6, UBE2S, UCP2, UHMK1, ULBP2, USP15, USP18, UTRN, VAMP5, VCP, VTN, WNK1, XAF1, XRN1, YPEL3, YPEL5, ZBP1, ZEB2, ZFAND5, ZFP36, ZFP36L1, ZNF331, ZNFX1

Column: 12276_2024_1259_MOESM2_ESM.xlsx-HCC_main-Apoptotic_T_cell
Genes (1363): AAK1, ABHD14B, ABHD17A, ABRACL, ACADVL, ACP1, ACTB, ACTG1, ACTN4, ACTR2, ACTR3, ADAM10, ADAR, ADGRE5, ADH5, ADRM1, AFF4, AHNAK, AIP, AKAP13, AKAP9, AKIRIN1, AKR1B1, ALB, ALDOA, ALKBH7, ALOX5AP, ALYREF, AMBP, ANAPC11, ANAPC15, ANAPC16, ANAPC5, ANKHD1, ANKRD11, ANKRD12, ANKRD37, ANKRD44, ANP32B, ANP32E, ANXA2, AOAH, AP1G1, AP2M1, AP2S1, APH1A, APOA1, APOA2, APOC1, APOC3, APOE, APOH, APOL6, APRT, AQP3, ARAP2, AREG, ARF4, ARF5, ARFGEF1, ARHGAP26, ARHGAP30, ARHGAP4, ARHGAP9, ARHGDIB, ARIH1, ARL6IP4, ARL8B, ARLN, ARMCX3, ARPC1B, ARPC2, ARPC3, ARPC4, ARRB2, ASH1L, ASXL2, ATF6B, ATF7IP, ATM, ATP11B, ATP1A1, ATP1B3, ATP2B4, ATP5F1A, ATP5F1B, ATP5F1C, ATP5F1D, ATP5F1E, ATP5IF1, ATP5MC1, ATP5MC2, ATP5MC3, ATP5ME, ATP5MF, ATP5MG, ATP5MJ, ATP5MK, ATP5PB, ATP5PD, ATP5PF, ATP5PO, ATP6V0E2, ATP6V1F, ATP6V1G1, ATP8A1, ATRAID, AURKAIP1, B2M, B4GALT1, BABAM1, BACC1, BANF1, BATF, BAX, BBLN, BCAP31, BCL11B, BCL2A1, BCL7C, BIN1, BIRC6, BLOC1S1, BLTP1, BOD1L1, BOLA3, BORCS5, BPTF, BRD7, BRK1, BTF3, BTG2, BUD31, BZW1, C11orf58, C12orf57, C12orf75, C18orf32, C19orf53, C1QBP, C1orf52, CABIN1, CALM1, CALM3, CAMTA1, CANX, CAPNS1, CAPZB, CARD16, CASP4, CASP8, CBLB, CBX4, CCDC107, CCDC124, CCDC167, CCDC85B, CCL3, CCL4, CCL4L2, CCL5, CCND3, CCNH, CCNI, CCNL1, CCNT1, CCT7, CD164, CD27, CD37, CD38, CD3D, CD44, CD46, CD48, CD5, CD52, CD53, CD69, CD74, CD84, CD8A, CD8B, CD96, CD99, CDC26, CDC40, CDC50A, CDC73, CDK13, CDK17, CDK2AP2, CDKN2D, CDV3, CEMIP2, CEP350, CEP57, CFL1, CHCHD10, CHCHD2, CHCHD5, CHD1, CHD2, CHD4, CHLSN, CHMP1B, CHMP4A, CHMP5, CHORDC1, CHST12, CHURC1, CIAO1, CIAO2A, CIAO2B, CIB1, CIRBP, CISD3, CISH, CITED2, CKLF, CKS2, CLIC1, CLIC3, CLN3, CLNS1A, CLPP, CLSTN1, CLTA, CLTC, CLU, CMC1, CMC2, CNBP, CNN2, CNOT2, COA3, COA4, COA6, COA8, COMMD6, COMMD8, COPE, COPS9, COPZ1, COQ10B, COQ4, CORO1A, CORO1B, COTL1, COX14, COX16, COX17, COX20, COX4I1, COX5A, COX5B, COX6A1, COX6B1, COX6C, COX7A2, COX7A2L, COX7B, COX7C, COX8A, COXFA4, CPD, CPT1A, CREBBP, CRIP1, CSK, CSNK1A1, CSNK2B, CSRP1, CST7, CSTB, CTCF, CTDNEP1, CUEDC2, CUTA, CXCR4, CYCS, CYLD, CYP20A1, CYRIB, DAZAP2, DBI, DCAF7, DCP2, DCTN2, DCTN3, DDOST, DDX17, DDX39A, DDX39B, DDX3X, DDX46, DDX5, DDX6, DEGS1, DENND4C, DGCR6L, DGUOK, DHRS7, DIAPH1, DNAJA4, DNAJC15, DNAJC19, DNAJC8, DNLZ, DNMT1, DNPH1, DNTTIP2, DOCK10, DOCK8, DPM3, DPP7, DPY30, DR1, DRAP1, DTX3L, DUSP1, DUSP23, DUT, DYNC1H1, DYNC1LI1, DYNLL1, DYRK1A, ECH1, ECHDC2, EDF1, EEF1A1, EEF1B2, EEF1D, EEF1E1, EEF1G, EEF2, EIF1, EIF1AY, EIF1B, EIF3D, EIF3E, EIF3F, EIF3G, EIF3H, EIF3I, EIF3K, EIF3L, EIF3M, EIF4G2, EIF5, EIF5A, EIF6, ELF1, ELF2, ELK4, ELOB, ELOC, ELOF1, EMC3, EML4, EP300, ERAP1, ERAP2, ERCC1, ERGIC3, ERH, ERN1, ERO1B, ERP29, ESYT2, ETHE1, ETNK1, ETS1, ETV3, EZR, F2R, FAAP20, FABP5, FAM162A, FAM174C, FAM32A, FAM89B, FAU, FBL, FBXO6, FDX1, FGFBP2, FGFR1OP2, FIBP, FIS1, FKBP1A, FKBP8, FLT3LG, FOSB, FRYL, FTH1, FTL, FUBP1, FUNDC2, FUS, FXYD5, FYN, G3BP2, GABARAP, GABARAPL2, GADD45GIP1, GAPDH, GBP1, GBP2, GBP5, GCC2, GCHFR, GET3, GGNBP2, GHITM, GIMAP4, GLG1, GLRX, GLS, GMFG, GNAS, GNB2, GNG2, GNG5, GNPTAB, GOLGB1, GORASP2, GPBP1, GPI, GPR174, GPRIN3, GPSM3, GPX4, GRHPR, GSTO1, GSTP1, GTF2A2, GTF2H5, GTF3A, GUK1, GYPC, H2AZ1, H2AZ2, H3-3A, H3-3B, H4C3, HACD3, HAX1, HBP1, HCLS1, HCST, HEG1, HELB, HIGD2A, HINT1, HINT2, HIPK1, HIPK3, HLA-A, HLA-B, HLA-C, HLA-DPA1, HLA-E, HM13, HMCES, HMGA1, HMGB1, HMGB2, HMGN2, HMOX2, HNRNPA1, HNRNPA2B1, HNRNPR, HOPX, HP, HSD17B10, HSP90AA1, HSP90B1, HSPA5, HSPA9, HSPD1, HSPH1, HUWE1, IAH1, ID3, IDH3G, IDS, IER5, IFI16, IFI27L2, IFITM1, IFITM2, IFITM3, IFNG, IFRD1, IFT25, IGBP1, IGF2R, IGSF8, IKZF3, IL10RA, IL2RG, IL32, IL6ST, INO80D, IQGAP1, ISCU, ISG15, ITGA4, ITGAL, ITGB1, ITGB1BP1, ITK, ITM2A, ITM2B, ITPA, ITPR2, ITPRIP, JAK1, JAML, JMJD1C, JMY, JOSD2, JPT1, JTB, KANSL1, KAT6A, KDM2A, KDM5A, KDM6A, KGD4, KHDRBS1, KIDINS220, KLF13, KLF2, KLF6, KLRB1, KLRG1, KLRK1, KMT2A, KMT2C, KMT2E, KRT10, KRTCAP2, KXD1, LAMP2, LAMTOR1, LAMTOR2, LAMTOR4, LAMTOR5, LAX1, LBR, LCMT1, LCOR, LCP1, LDHB, LENG1, LGALS1, LGALS3, LIME1, LMF2, LNPEP, LPGAT1, LRBA, LRP10, LSM1, LSM10, LSM2, LSM3, LSM4, LSM5, LSM6, LSM7, LSP1, LTB, LUC7L2, LY6E, LY75, LYAR, LYSMD2, MACF1, MAD2L2, MAGOH, MAN1A1, MAN2A1, MAP2K2, MAP3K2, MAPKAPK2, MAPRE2, MATK, MAZ, MBNL1, MCL1, MCTS1, MDH2, MDM4, MEA1, MED15, METRN, METTL26, METTL5, MGST3, MIA3, MIB2, MICOS10, MICOS13, MIEN1, MIER1, MIF, MMADHC, MON2, MPC2, MPG, MRPL11, MRPL16, MRPL20, MRPL22, MRPL28, MRPL33, MRPL34, MRPL36, MRPL40, MRPL41, MRPL43, MRPL51, MRPL52, MRPL54, MRPL57, MRPL9, MRPS12, MRPS15, MRPS21, MRPS24, MRPS34, MRPS6, MSN, MT-ATP6, MT-ATP8, MT-CO1, MT-CO2, MT-CO3, MT-CYB, MT-ND1, MT-ND2, MT-ND3, MT-ND4, MT-ND4L, MT-ND5, MT2A, MTLN, MYADM, MYBL1, MYCBP2, MYH9, MYL12A, MYL12B, MYL6, MYLIP, MYO9B, MZT2A, MZT2B, NAA38, NACA, NARF, NAXE, NCF1, NCOA2, NCOR1, NDUFA1, NDUFA11, NDUFA12, NDUFA13, NDUFA2, NDUFA3, NDUFA6, NDUFA7, NDUFAB1, NDUFAF3, NDUFAF8, NDUFB1, NDUFB10, NDUFB11, NDUFB2, NDUFB3, NDUFB4, NDUFB5, NDUFB7, NDUFB8, NDUFB9, NDUFS3, NDUFS5, NDUFS6, NDUFS7, NDUFS8, NDUFV2, NEDD8, NENF, NFAT5, NFATC2, NFKB1, NFKBIZ, NHERF1, NHP2, NICOL1, NIN, NIPBL, NKG7, NME1, NME2, NOL7, NOP10, NOP53, NOP58, NOSIP, NPAT, NPM1, NR4A2, NR4A3, NSA2, NSD1, NSMCE1, NT5C3A, NUB1, NUBP2, NUCB1, NUDCD2, NUDT1, NUFIP2, NUP98, NUTF2, NXT1, OAZ1, OCIAD2, ODF2L, OPTN, ORAI1, OST4, OSTC, OSTM1, P2RY8, PA2G4, PAFAH1B1, PAG1, PAIP2, PAPOLA, PARK7, PARP14, PCBP1, PCF11, PCGF5, PCM1, PCNX1, PDAP1, PDCD2, PDCD4, PDCD5, PDCD6IP, PDCL3, PDE4B, PDE4D, PDE7A, PDIA3, PDIA6, PDLIM2, PEBP1, PET100, PFDN1, PFDN2, PFDN5, PFN1, PGAM1, PGLS, PHB2, PHF20, PHF3, PHPT1, PIK3CG, PIK3R1, PKM, PLAAT3, PLAAT4, PLCL2, PLK3, PLP2, PMF1, PNKD, PNP, PNRC2, POLD4, POLE4, POLR1D, POLR1H, POLR2E, POLR2F, POLR2G, POLR2I, POLR2K, POLR2L, POLR3K, POMP, POP4, PPAN, PPDPF, PPIA, PPP1CA, PPP1CC, PPP1R11, PPP1R14B, PPP1R15B, PPP1R16B, PPP1R18, PPP1R7, PPP2R1A, PPP4C, PQBP1, PRDX1, PRDX2, PRDX3, PRDX5, PRDX6, PRELID1, PRF1, PRKCH, PRKDC, PRMT1, PRPF40A, PRPF8, PRR13, PRRC2B, PRRC2C, PSAP, PSMA2, PSMA3, PSMA5, PSMA6, PSMA7, PSMB1, PSMB10, PSMB2, PSMB3, PSMB4, PSMB6, PSMB8, PSMB9, PSMC3, PSMC5, PSMD13, PSMD4, PSMD8, PSMD9, PSME1, PSME2, PSME4, PSMF1, PSMG2, PTBP3, PTGER4, PTMA, PTMS, PTPN22, PTPN7, PTPRC, PTPRCAP, PTPRJ, PTRHD1, PTTG1, PUM2, PYCARD, PYHIN1, RAB14, RAB1B, RAB21, RAB29, RAB8B, RABAC1, RABIF, RAC1, RAC2, RACK1, RAD23B, RALGAPA1, RALGDS, RALY, RAN, RANBP1, RANBP2, RANGRF, RAP1A, RAPGEF6, RASA2, RASSF1, RB1CC1, RBCK1, RBIS, RBL2, RBM3, RBM39, RBM42, RBM8A, RBP4, RBPJ, RBX1, RCOR1, REEP5, REL, RESF1, REX1BD, RGCC, RGS10, RGS19, RGS2, RHOA, RHOC, RHOG, RICTOR, RIF1, RIPOR2, RNASEH2B, RNASEH2C, RNASEK, RNF125, RNF13, RNF149, RNF181, RNF187, RNF19A, RNF213, RNF4, RNF5, RNF7, RNH1, ROCK1, ROMO1, RORA, RPA2, RPA3, RPL10, RPL10A, RPL11, RPL12, RPL13, RPL13A, RPL14, RPL15, RPL17, RPL18, RPL18A, RPL19, RPL21, RPL22, RPL22L1, RPL23, RPL23A, RPL24, RPL26, RPL27, RPL27A, RPL28, RPL29, RPL3, RPL30, RPL31, RPL32, RPL34, RPL35, RPL35A, RPL36, RPL36A, RPL36AL, RPL37, RPL37A, RPL38, RPL39, RPL4, RPL41, RPL5, RPL6, RPL7, RPL7A, RPL8, RPL9, RPLP0, RPLP1, RPLP2, RPN1, RPN2, RPS10, RPS11, RPS12, RPS13, RPS14, RPS15, RPS15A, RPS16, RPS17, RPS18, RPS19, RPS19BP1, RPS2, RPS20, RPS21, RPS23, RPS24, RPS25, RPS26, RPS27, RPS27A, RPS27L, RPS28, RPS29, RPS3, RPS3A, RPS4X, RPS4Y1, RPS5, RPS6, RPS6KA3, RPS7, RPS8, RPS9, RPSA, RSL24D1, RSRP1, RTN3, RTRAF, RWDD1, S100A10, S100A11, S100A4, S100A6, SACM1L, SAP18, SARAF, SARNP, SAT1, SC5D, SCAF11, SCAMP2, SCAND1, SCNM1, SDF2L1, SDHAF2, SEC11C, SEC13, SEC61B, SEC61G, SEC62, SEL1L, SEL1L3, SELENOH, SELENOM, SELENOW, SEM1, SEMA4D, SEPTIN1, SERF2, SERINC1, SERP1, SERTAD1, SETD2, SETX, SF3A2, SF3B1, SF3B2, SF3B5, SF3B6, SFPQ, SH3BGRL, SH3BGRL3, SH3BP1, SIAH2, SIK3, SIT1, SIVA1, SKIL, SKP1, SLA, SLAMF7, SLBP, SLC16A7, SLC20A1, SLC25A11, SLC25A3, SLC25A5, SLC25A6, SLC2A3, SLC38A1, SLC38A2, SLC4A7, SLC5A3, SLC66A3, SLC7A5, SLF1, SLFN5, SLIRP, SLTM, SMAD7, SMARCA2, SMARCA5, SMC3, SMCHD1, SMDT1, SMG1, SMIM19, SMIM26, SMIM29, SND1, SNRPB, SNRPB2, SNRPC, SNRPD1, SNRPD2, SNRPE, SNRPF, SNRPG, SNRPN, SNU13, SNX14, SNX17, SNX3, SNX9, SOD1, SON, SORL1, SPAG7, SPAG9, SPCS1, SPCS2, SPEN, SPPL2A, SPTAN1, SPTBN1, SRI, SRM, SRP14, SRP9, SRPRA, SRRM2, SRSF11, SRSF3, SRSF4, SRSF5, SRSF7, SRSF9, SS18L2, SSBP1, SSH2, SSNA1, SSR2, SSR4, SSU72, ST13, ST6GAL1, ST8SIA4, STAT3, STAU1, STIM2, STK17B, STK24, STK4, STMN1, STMP1, STOML2, STT3B, STX10, SUB1, SUCLG1, SUMO1, SUMO2, SUMO3, SUPT4H1, SURF2, SYF2, SYNCRIP, SYNE1, SYNE2, SYNRG, SYT11, TACC1, TAF10, TAF1D, TAGLN2, TALDO1, TAPBP, TAX1BP1, TBCA, TBCB, TBL1XR1, TCF25, TCIRG1, TCP1, TENT5C, TF, TGFBR2, TGFBR3, TGOLN2, THOC7, THRAP3, THYN1, TIMM17B, TIMM8B, TIMP1, TIPARP, TLE5, TLN1, TM9SF3, TMA7, TMBIM1, TMBIM6, TMC6, TMEM126B, TMEM131, TMEM131L, TMEM134, TMEM141, TMEM147, TMEM14B, TMEM14C, TMEM160, TMEM179B, TMEM219, TMEM230, TMEM238, TMEM248, TMEM256, TMEM258, TMEM87A, TMOD3, TMSB10, TMSB4X, TNFAIP3, TNFRSF1B, TNFSF10, TNFSF12, TNKS2, TNRC6B, TOMM20, TOMM22, TOMM5, TOMM6, TOMM7, TOP1, TOR1AIP1, TOX, TOX4, TPI1, TPM4, TPRKB, TPT1, TRA2B, TRABD, TRAM1, TRANK1, TRAPPC1, TRAPPC10, TRAPPC2L, TRAPPC3, TRAPPC5, TRAPPC6A, TRIM33, TRIP12, TRIR, TRMT112, TSC22D2, TSPAN14, TSPO, TSTD1, TTC17, TTR, TUBA1B, TUBA1C, TUBB, TUBB2A, TWF2, TXN, TXN2, TXNDC15, TXNDC17, TXNL4A, U2SURP, UBA52, UBALD2, UBB, UBE2D2, UBE2H, UBE2I, UBE2L3, UBE2L6, UBE2N, UBE2S, UBE4A, UBL5, UBL7, UBR2, UBR5, UBXN1, UCP2, UFC1, UHMK1, UQCR10, UQCR11, UQCRB, UQCRFS1, UQCRH, UQCRQ, URM1, USP1, USP11, USP24, USP34, USP9Y, UTRN, UTY, UXT, VAMP5, VAMP8, VDAC2, VDAC3, VIM, VPS13C, VPS28, VPS29, VTN, WBP2, WDR83OS, WNK1, XCL1, XCL2, XIAP, XRN1, XRN2, YARS1, YBX1, YBX3, YIF1A, YIPF4, YPEL5, YTHDC1, YWHAB, YWHAQ, YWHAZ, YY1, ZAP70, ZBTB1, ZBTB11, ZBTB7A, ZC3HAV1, ZCRB1, ZEB2, ZFAND5, ZFP36L2, ZNF10, ZNF217, ZNF292, ZNF331, ZNF428, ZNF524, ZNF683, ZNHIT1, ZNHIT3, ZRANB2, ZYX, ZZEF1

Column: 12276_2024_1259_MOESM2_ESM.xlsx-HCC_main-Myeloid_marker
Genes (464): A2M, ABCA1, ABHD17A, ACAP1, ACP5, ACSL1, ADA2, ADAP2, ADGRE5, ADI1, AIF1, AKR1A1, AKR1B1, ALDH2, ALOX5, ANXA2, ANXA5, AP2S1, APLP2, APOA2, APOC1, APOC2, APOC3, APOE, ARAP1, ARPC3, ARPC5L, ASAH1, ATF5, ATOX1, ATP6V0B, ATP6V0C, ATP6V1F, BACH1, BASP1, BCL2A1, BLVRA, BLVRB, BMP2K, BNIP3L, BRI3, BTG1, BTG2, BUB3, C12orf57, C12orf75, C1QA, C1QB, C1QC, C1orf162, C1orf54, C2, C3AR1, C5AR1, CALHM6, CAPG, CCDC85B, CCDC88A, CCL2, CCL3, CCL5, CCND3, CD14, CD163, CD2, CD247, CD27, CD302, CD3D, CD3E, CD3G, CD52, CD59, CD6, CD63, CD68, CD69, CD7, CD74, CD83, CD86, CD8A, CD8B, CD9, CEBPB, CEBPD, CFD, CHCHD10, CHMP1B, CKS2, CLEC7A, COMT, CORO1A, COXFA4L3, CPM, CPVL, CREG1, CRIP1, CSF1R, CSK, CST3, CST7, CSTB, CTSB, CTSD, CTSH, CTSL, CTSS, CTSZ, CXCL16, CXCL2, CXCL3, CXCL8, CXCR4, CYBB, CYFIP1, CYP27A1, DAB2, DAPK1, DBI, DDAH2, DDIT4, DDX24, DMXL2, DNAJA1, DNAJB1, DSE, DUSP1, DUSP2, EIF5, ELL2, EPB41L2, EPB41L3, ETS1, ETS2, EVL, F13A1, FABP5, FCER1G, FCGR1A, FCGR2A, FCGR2B, FCGR3A, FCGRT, FCHO2, FCMR, FGL2, FMNL2, FN1, FNDC3B, FOLR2, FOS, FOSB, FPR1, FRMD4B, FTH1, FTL, FUCA1, G0S2, GAA, GABARAP, GATA3, GBP5, GIMAP7, GK, GLUL, GM2A, GNG10, GNG5, GPNMB, GPR137B, GPR183, GPX4, GRB2, GRINA, GRN, GSN, GSTO1, GSTP1, GZMA, H3-3B, H4C3, HAMP, HCK, HCST, HEXB, HIF1A, HLA-A, HLA-DMA, HLA-DMB, HLA-DPA1, HLA-DPB1, HLA-DQA1, HLA-DQA2, HLA-DQB1, HLA-DRA, HLA-DRB1, HLA-DRB5, HLA-E, HMOX1, HNMT, HSBP1, HSP90AA1, HSP90AB1, HSPA1B, HSPA8, HSPE1, ICAM1, IER3, IFI27, IFI30, IFITM1, IFITM3, IFNGR1, IFNGR2, IGF2, IGSF6, IL16, IL18, IL1B, IL1RN, IL2RB, IL2RG, IL32, INPP4B, ITGAX, ITM2B, JUN, JUNB, JUND, KCNMA1, KCTD12, KLF4, KLF6, KLRK1, KMT2A, KYNU, LAG3, LAIR1, LAMP2, LAP3, LAPTM4A, LAT, LBH, LCK, LGALS1, LGALS3, LGALS3BP, LGALS9, LGMN, LILRB2, LILRB4, LIMD2, LIME1, LIPA, LITAF, LMNA, LRP1, LST1, LTBR, LY86, LY9, LY96, LYN, LYZ, MAFB, MAN2B1, MAP3K8, MARCKS, MARCO, MCOLN1, MFSD1, MGLL, MGST3, MMP19, MNDA, MPEG1, MPP1, MRC1, MS4A4A, MS4A6A, MS4A7, MSR1, MT-ATP6, MT-CO1, MT-CO2, MT-CO3, MT-ND1, MT-ND2, MT-ND3, MT-ND4, MT-ND4L, MT-ND5, MT-ND6, MT1E, MT1G, MT1X, MT2A, MYL12A, MYO9B, NAGK, NAIP, NAMPT, NCF1, NCF2, NHERF1, NINJ1, NKG7, NME2, NPC2, NPL, NR1H3, NR4A1, NR4A2, NRIP1, NRP1, NRP2, OLR1, ORMDL3, PFKFB3, PHACTR1, PILRA, PIM2, PLA2G7, PLAAT4, PLAUR, PLD3, PLEK, PLEKHF1, PLIN2, PLSCR1, PLTP, PLXDC2, POMP, PPP1R15A, PPT1, PRDX1, PRF1, PSAP, PSMB8, PTPN7, PTPRC, PTPRCAP, PTTG1IP, QKI, RAB13, RAB20, RAB31, RAB32, RAC1, RAC2, RAP2B, RASSF4, RBM47, RBP4, RHOH, RNASE1, RNASE6, RNASET2, RNF130, RNF144B, RPL3, RPL35A, RPL37, RPS21, RPS27, RPS29, RPS4Y1, RPSA, S100A10, S100A11, S100A6, S100A8, S100A9, SAMHD1, SARAF, SAT1, SDCBP, SDS, SELENOP, SEPTIN7, SERF2, SERPINA1, SERPINB6, SERPING1, SFXN1, SGK1, SH2D2A, SH3BGRL, SHTN1, SIRPA, SIRPG, SIT1, SKAP1, SLA2, SLC15A3, SLC1A3, SLC31A2, SLC40A1, SLCO2B1, SNRPD2, SNX2, SNX3, SNX6, SOD2, SPI1, SPP1, SRSF7, STAB1, STK17A, STXBP2, SWAP70, SYK, TAGAP, TALDO1, TBXAS1, TCEAL4, TENT5C, TFRC, TGFBI, THEMIS2, TIGIT, TIMP1, TIMP2, TKT, TLR2, TMEM176A, TMEM176B, TMSB10, TNFAIP2, TNFAIP3, TNFRSF9, TNFSF13, TNFSF13B, TNFSF9, TOX, TPM4, TREM2, TSC22D3, TSPAN4, TUBA1B, TUBA4A, TXN, TYMP, TYROBP, UBB, UBC, UBE2S, VAMP8, VEGFA, VIM, VMO1, VSIG4, WARS1, YBX1, YBX3, YPEL5, YWHAH, YWHAZ, ZAP70, ZEB2, ZFP36, ZFP36L2, ZNF385A

Column: 12276_2024_1259_MOESM2_ESM.xlsx-HCC_main-Low_quality
Genes (695): A1BG, A1CF, A2M, AADAC, ABHD17A, ABHD2, ACAT1, ACOX2, ACSL1, ACTB, ACTG1, ACY1, ADAM15, ADGRE5, ADH1C, ADI1, AGPAT2, AGT, AGXT, AHCY, AHSG, AIG1, AK4, AKR1A1, AKR1B10, AKR1C1, AKR1C2, AKR1C3, AKR1C4, ALB, ALDH1A1, ALDH2, ALDOB, AMBP, ANAPC11, ANG, ANGPTL3, ANGPTL4, ANGPTL8, ANKRD37, ANPEP, ANXA1, ANXA2, ANXA4, APCS, APLP2, APOA1, APOA2, APOA5, APOB, APOC1, APOC2, APOC3, APOC4, APOE, APOH, APOM, APP, AQP9, AREG, ARG1, ARHGAP29, ARHGDIB, ARL6IP1, ARL6IP5, ARPC1B, ARPC2, ASGR1, ASGR2, ASL, ASPH, ASS1, ATF3, ATF5, ATOX1, ATP1B1, ATP5MC1, ATP5MC3, ATP5PD, ATP6V0B, AZGP1, B2M, BAAT, BATF, BEX3, BHMT, BHMT2, BIRC3, BLVRB, BNIP3, BRI3, BTG1, BTG2, BTG3, C1R, C1S, C2, C3, C4BPA, C4BPB, C5, C8B, C8G, CALD1, CAMK2N1, CANX, CAT, CAV1, CAV2, CAVIN1, CBR1, CCL15, CCL3, CCL5, CCND1, CCND3, CD151, CD2, CD24, CD247, CD302, CD37, CD3D, CD3E, CD44, CD48, CD5, CD53, CD59, CD63, CD69, CD7, CD74, CD83, CD8A, CD8B, CD9, CDO1, CEBPA, CEBPD, CERS2, CES1, CES2, CFB, CFH, CFHR1, CFHR2, CHCHD10, CHPT1, CIB1, CISD3, CISH, CITED2, CITED4, CKAP4, CKS2, CLDN1, CLDN7, CLEC2D, CLIC4, CLU, CNN2, CNN3, CNPY2, COA3, COL18A1, COPRS, CORO1A, COTL1, COX5B, COX6A1, COX6C, COX7B, COXFA4, CP, CPB2, CPD, CREG1, CREM, CRIP1, CRIP2, CRP, CRTAM, CSK, CSRNP1, CSRP2, CST3, CST7, CTLA4, CTSB, CTSD, CTSL, CYB5A, CYC1, CYP27A1, CYP2C8, CYP2C9, CYP2D6, CYP2E1, CYP3A5, CYP4F3, CYP51A1, CYSTM1, DCXR, DDIT3, DDIT4, DDT, DDX24, DENND2D, DEPP1, DHCR24, DNAJA1, DNAJB1, DNPH1, DSP, DST, DSTN, DUSP1, DUSP2, DUSP23, DUSP4, ECHS1, ECI1, EEF1A1, EFHD2, EFNA1, EGFL7, EGR1, EIF4A1, EIF4A3, EIF4EBP1, EMP2, EPAS1, EPHX1, ERRFI1, ETFB, EVL, EZR, F10, F12, F2, F5, FABP1, FAM107B, FAM162A, FBP1, FCGRT, FDPS, FGA, FGB, FGFBP2, FGG, FGL1, FH, FIS1, FMO5, FN1, FOS, FOSB, FTCD, FTH1, FTL, FUOM, FUS, FXYD1, FXYD5, FYB1, FYN, G0S2, G6PC1, GADD45B, GALK1, GAMT, GATM, GBP5, GC, GCSH, GDF15, GEM, GGH, GIMAP4, GIMAP7, GJB1, GMFG, GNG5, GNLY, GPAM, GPC3, GPR88, GPRC5C, GPSM3, GPX2, GPX3, GPX4, GRINA, GRN, GSN, GSTA1, GSTO1, GTF2B, GZMB, GZMH, GZMK, H1-0, H1-10, H1-3, H2AX, H3-3B, H4C3, HCLS1, HDLBP, HERPUD1, HES1, HGD, HLA-A, HLA-C, HLA-DPA1, HLA-DPB1, HLA-DQA1, HLA-DRA, HLA-DRB1, HLA-DRB5, HLA-E, HMGCS2, HNRNPA1, HNRNPDL, HP, HPD, HPN, HPR, HPX, HRG, HSD11B1, HSD17B6, HSP90AA1, HSP90AB1, HSP90B1, HSPA1A, HSPA1B, HSPA8, HSPB1, HSPE1, HSPH1, HTRA1, ID1, ID3, IDH1, IER2, IER5, IER5L, IFI27, IFITM3, IFNG, IGFBP1, IGFBP2, IGFBP3, IGFBP4, IGFBP7, IL16, IL2RG, IL6ST, IL7R, INSIG1, INSR, IRF1, ISG20, ITGA4, ITGB2, ITIH1, ITIH2, ITIH3, ITIH4, JUN, JUNB, JUND, KDELR2, KHK, KLF2, KLF6, KLRC4, KLRK1, KNG1, KRT18, KRT8, KRTCAP2, LAG3, LAGE3, LAMP2, LAMTOR2, LAPTM4A, LAPTM4B, LAPTM5, LBH, LBP, LCK, LCP2, LDHB, LEAP2, LEPR, LGALS4, LIMD2, LITAF, LRG1, LRP1, LSP1, LSR, LTB, LTBR, LY6E, LYAR, LYST, MARCKS, MASP2, MAT1A, MDK, METRNL, MGLL, MGMT, MGST1, MGST2, MGST3, MIF, MLXIPL, MPC2, MPST, MT-ATP6, MT-ATP8, MT-CO1, MT-CO2, MT-CO3, MT-CYB, MT-ND1, MT-ND2, MT-ND3, MT-ND4, MT-ND4L, MT-ND5, MT-ND6, MT1E, MT2A, MTHFS, MTSS1, MYADM, MYDGF, MYO1B, NAXE, NDRG1, NDUFB2, NDUFB9, NDUFC2, NDUFS6, NECTIN2, NFIA, NFIB, NFKB1, NFKBIA, NFKBIZ, NHERF2, NKG7, NME1, NME2, NME4, NNMT, NPDC1, NQO1, NR2F2, NR4A1, NR4A2, NUPR1, OAF, OASL, ODC1, ORM1, ORM2, P4HB, PAH, PCBD1, PCK1, PCK2, PDCD1, PDLIM1, PDZK1, PEBP1, PECAM1, PEPD, PGRMC1, PHLDA1, PIK3IP1, PIM2, PIM3, PIPOX, PLEK, PLG, PLIN2, PLK3, PLOD1, PLOD2, PLPP1, PLPP3, PLS3, PMAIP1, PNRC1, PON1, PON2, PON3, POR, PPIB, PPP1R15A, PPP1R16A, PPP2R5C, PRAP1, PRDX1, PRDX3, PRDX4, PRDX5, PRDX6, PRF1, PROC, PRXL2A, PSAP, PSTPIP1, PTGR1, PTMA, PTMS, PTPN6, PTPRC, PXMP2, QPRT, RAB13, RAC2, RALGAPA1, RARRES2, RBP4, RBPMS, RCN1, RDX, REEP6, REL, RESF1, RGCC, RGN, RGS2, RHOH, RIDA, RNASE4, RNF130, RNF166, RPL11, RPL12, RPL34, RPL35A, RPS10, RPS15A, RPS21, RPS27, RPS29, RPS3A, RPSA, RRBP1, RSRP1, S100A13, S100A16, SAA1, SAA4, SARAF, SCARB1, SCCPDH, SCD, SDC1, SDC2, SDC4, SEC61B, SELENBP1, SELENOK, SELENOP, SELPLG, SEM1, SEPHS2, SEPTIN1, SEPTIN7, SERPINA1, SERPINA3, SERPINA5, SERPINA6, SERPINC1, SERPIND1, SERPINE1, SERPINF1, SERPINF2, SERPING1, SERTAD1, SH2D2A, SH3KBP1, SLA, SLC22A7, SLC27A5, SLC2A2, SLC2A3, SLC38A3, SLC39A14, SLC40A1, SLC7A2, SLC7A5, SLCO1B1, SLPI, SMCHD1, SNORC, SOCS1, SOD2, SORBS2, SORD, SOX4, SPINK1, SPP1, SPRY1, SPTBN1, SRGN, SRSF2, SRSF3, SRSF7, STARD10, STK17A, STMN1, SULT2A1, SYTL3, TAGAP, TBC1D10C, TCEAL4, TF, TFPI, TFR2, TGFBI, TIGIT, TIMP1, TIMP3, TJP1, TKT, TM4SF1, TM4SF4, TM4SF5, TMEM123, TMEM14A, TMEM14C, TMEM176A, TMEM176B, TMEM205, TMEM97, TMT1A, TNF, TNFAIP3, TNFRSF12A, TNFRSF14, TNFRSF1B, TNFRSF9, TNFSF9, TPM1, TRIB3, TSC22D1, TSC22D3, TSKU, TSPAN6, TST, TTR, TUBA1A, TUBA1B, TUBA4A, TUBB4B, TXN, TXNIP, TXNRD1, UACA, UBALD2, UBB, UBC, UBE2S, UCP2, UGDH, UGT1A9, UGT2B15, UGT2B4, UPB1, UQCRQ, VAT1, VEGFA, VKORC1, VTN, WASL, YPEL5, ZAP70, ZC3H12A, ZFP36, ZFP36L2, ZKSCAN1, ZNF331, ZNF683

Column: 12276_2024_1259_MOESM2_ESM.xlsx-GC-Naive_Memory_T_cell
Genes (728): ABHD17A, ABI3, ABLIM1, ACAA2, ACAP1, ACP5, ACTB, ACTG1, ACTN4, ACTR2, ACTR3, AHR, AKAP13, AKIRIN2, AKNA, AKT1, ALDOA, ALKBH7, ALOX5AP, ANAPC11, ANXA1, ANXA5, ANXA6, AOAH, AP2M1, AP2S1, APMAP, APOBEC3C, APOBEC3G, APOBEC3H, APOL6, AQP3, ARAP2, AREG, ARF1, ARF5, ARF6, ARHGAP18, ARHGAP9, ARHGDIA, ARID5A, ARL4A, ARL4D, ARPC1B, ARPC2, ARPC3, ARPC4, ARPC5, ARPC5L, ARRDC2, ASB2, ASXL2, ATP5F1C, ATP5F1E, ATP5IF1, ATP5MC3, ATP5MF, ATP5PF, ATP6V0B, B2M, BACH2, BATF, BAX, BBLN, BCL2L11, BLOC1S1, BPTF, BRK1, BSG, BST2, BTG1, BTG2, BTG3, BUB3, C12orf75, CACYBP, CALCOCO2, CALM3, CALR, CAMK4, CAP1, CAPG, CAPZB, CARD16, CARHSP1, CASP4, CBLB, CCL20, CCL3, CCL3L1, CCL4, CCL4L2, CCL5, CCR5, CCR7, CD2, CD244, CD247, CD27, CD38, CD3D, CD3E, CD3G, CD52, CD55, CD63, CD7, CD70, CD74, CD81, CD82, CD84, CD8A, CD96, CD99, CDK2AP2, CDK6, CDKN1A, CDKN2A, CDKN2D, CEBPD, CELF2, CENPX, CFL1, CFLAR, CHMP1B, CHMP4A, CHST11, CHST12, CISD3, CKLF, CLEC2B, CLIC1, CLIC3, CLTA, CMC1, CMC2, CMTM6, CNN2, COMMD7, COMMD8, COPE, COPZ1, CORO1A, CORO1B, COTL1, COX5A, COX5B, COX6A1, COX6B1, COX8A, CRELD2, CRIP1, CRTAM, CRYBG1, CSF1, CSK, CSNK2B, CSRNP1, CST7, CTLA4, CTSB, CTSC, CTSD, CTSW, CXCL13, CXCR3, CXCR6, CYBA, CYCS, DBI, DCTN3, DEK, DIAPH1, DNPH1, DOK2, DRAP1, DTHD1, DUSP23, DUSP4, DUSP5, ECH1, EEF1A1, EEF1B2, EEF1G, EEF2, EFHD2, EGR1, EID1, EIF3E, EIF3H, EIF4A3, ELOB, ENSA, ENTPD1, EOMES, EPSTI1, ETFB, ETNK1, ETV3, EVL, EXOSC9, FABP5, FAM177A1, FAM53B, FASLG, FAU, FBXW5, FCMR, FIBP, FKBP1A, FKBP8, FLNA, FLT3LG, FOS, FOSB, FOXP1, FTH1, FUT8, FXYD2, FXYD5, FYN, GABARAP, GADD45B, GADD45G, GALM, GALNT2, GAPDH, GBP1, GBP5, GEM, GET3, GLIPR2, GNAI2, GNB2, GNG5, GNLY, GPI, GPR174, GPR183, GPR25, GSTP1, GTF2B, GYG1, GZMA, GZMB, GZMH, GZMK, HAVCR2, HCLS1, HCST, HLA-A, HLA-B, HLA-C, HLA-DMA, HLA-DMB, HLA-DPA1, HLA-DPB1, HLA-DQA1, HLA-DQA2, HLA-DQB1, HLA-DRA, HLA-DRB1, HLA-DRB5, HMGB1, HMGB2, HMGN1, HMGN2, HNRNPA2B1, HNRNPA3, HNRNPLL, HOPX, HSBP1, HSD17B10, HSPB1, ICAM2, ID2, IDH2, IER2, IER3, IFI16, IFI27L2, IFI35, IFI6, IFNG, IGFBP3, IGFLR1, IKZF3, IL23A, IL2RB, IL2RG, IL32, IL7R, IMPDH2, IQGAP1, IRF9, ISG15, ITGA1, ITGA4, ITGAE, ITGAL, ITGB2, ITGB7, ITM2A, ITM2C, JAML, JUN, JUNB, KIR2DL4, KLF2, KLF3, KLRB1, KLRC2, KLRD1, KMT2A, KRTCAP2, LAG3, LASP1, LAYN, LCK, LCP1, LCP2, LDHB, LDLRAP1, LEF1, LEPROTL1, LGALS1, LIMS1, LMNA, LMNB1, LPXN, LSP1, LSR, LTB, LY6E, LYST, MACF1, MAD2L2, MAL, MAN1A1, MAP2K2, MARCKSL1, MBD2, MCM5, MCUB, METRNL, MGAT1, MIEN1, MIS18BP1, MPST, MRPL41, MSN, MT-ND6, MT1E, MT2A, MXD4, MYADM, MYBL1, MYC, MYH9, MYL12B, MYL6, MYO1E, MYO1G, MYO9B, NAA38, NAB1, NACA, NCKAP1L, NCOR1, NCOR2, NCR3, NDFIP1, NDFIP2, NDUFA12, NDUFA13, NDUFA6, NDUFB3, NDUFB8, NDUFS6, NDUFS8, NEDD9, NFATC2, NFIL3, NFKBIA, NHERF1, NKG7, NME1, NOP10, NOP53, NOSIP, NPM1, NR4A1, NR4A2, NUDT21, OASL, OAZ1, OSTF1, OTUB1, P2RY8, PABPC1, PAG1, PARK7, PARP1, PARP14, PASK, PAXX, PDCD1, PDIA3, PDIA6, PECAM1, PER1, PFDN5, PFKFB3, PFN1, PGAM1, PHLDA1, PHPT1, PHYKPL, PITPNC1, PKM, PLAAT3, PLAAT4, PLAC8, PLEK, PLEKHF1, PLK2, PLPP1, PLSCR1, POLD4, POLR1F, POMP, PPDPF, PPIB, PPM1G, PPM1M, PPP1CA, PPP1R12A, PPP1R16B, PPP1R18, PPP4C, PPP5C, PRDM1, PRDX5, PRELID1, PREX1, PRF1, PRKCH, PSMA5, PSMA6, PSMA7, PSMB1, PSMB10, PSMB2, PSMB3, PSMB6, PSMB8, PSMB9, PSMC3, PSMD13, PSMD4, PSMD8, PSME1, PSME2, PSTPIP1, PTGER2, PTGER4, PTMS, PTPN22, PTPN6, PTPN7, PTPRCAP, PTPRJ, PTTG1, PYCARD, PYHIN1, RAB11B, RAB1B, RAB27A, RAB5IF, RAB8B, RAC1, RAC2, RACK1, RALGDS, RALY, RANBP1, RAP1B, RASA3, RASAL3, RASGRP2, RBCK1, RBPJ, RBX1, REEP5, RESF1, RGCC, RGS1, RGS2, RHOA, RHOC, RIPOR2, RNASEK, RNF167, RNF181, RNF187, RNF19A, RNF213, ROCK1, RPL10, RPL10A, RPL11, RPL12, RPL13, RPL13A, RPL14, RPL17, RPL18, RPL18A, RPL19, RPL21, RPL22, RPL23A, RPL24, RPL26, RPL27, RPL27A, RPL28, RPL29, RPL3, RPL30, RPL31, RPL32, RPL34, RPL35, RPL35A, RPL36, RPL36A, RPL37, RPL38, RPL39, RPL4, RPL41, RPL5, RPL6, RPL7, RPL7A, RPL8, RPL9, RPLP0, RPLP1, RPLP2, RPS10, RPS12, RPS13, RPS14, RPS15, RPS15A, RPS16, RPS18, RPS19, RPS2, RPS20, RPS21, RPS23, RPS24, RPS25, RPS27A, RPS27L, RPS28, RPS3, RPS3A, RPS4X, RPS4Y1, RPS5, RPS6, RPS7, RPS8, RPS9, RPSA, S100A10, S100A4, S100PBP, S1PR1, SAMD9L, SARAF, SASH3, SATB1, SBDS, SC5D, SCAMP2, SCAND1, SDF2L1, SEC11A, SELENOK, SELL, SEM1, SEPTIN1, SEPTIN7, SERF2, SERP1, SERPINH1, SERTAD1, SFMBT2, SGK1, SH2D1A, SH2D2A, SH3BGRL3, SH3BP1, SH3KBP1, SHISA5, SIRPG, SIT1, SKA2, SLA, SLA2, SLC2A3, SLF1, SLFN5, SMAP2, SMC4, SMDT1, SNAP47, SOCS1, SOCS3, SORL1, SP100, SP140, SPATS2L, SPCS2, SPN, SQOR, SRGAP3, SRGN, SRI, SRP14, SRSF9, SSNA1, ST8SIA4, SUB1, SUMO2, SUPT3H, SYNE1, SYNGR2, SYT11, TADA3, TAF15, TAF4B, TAGAP, TAGLN2, TAMALIN, TANK, TAP1, TAP2, TBC1D10C, TBC1D2B, TBCB, TC2N, TCF7, TESC, THEM4, THEMIS, TIGIT, TLN1, TMBIM4, TMED9, TMEM123, TMEM14B, TMEM167A, TMEM50A, TMPO, TMSB4X, TNFAIP3, TNFRSF18, TNFRSF1B, TNFRSF9, TNFSF9, TNIP3, TOB1, TOMM7, TOX, TOX2, TPI1, TPM3, TPM4, TPT1, TRAPPC1, TSC22D3, TSEN54, TSPAN5, TUBB2A, TUBB4B, TWF2, TXNIP, TYMP, UBC, UBE2L3, UBE2L6, UBE2S, UBL5, UBXN4, UCP2, UQCR10, UQCR11, UQCRC1, USP3, VCAM1, VCP, VIM, WAS, WDR1, WDR74, WDR83OS, WIPF1, WNK1, YBX3, YPEL5, YWHAH, ZBTB10, ZBTB38, ZEB2, ZFAND2A, ZFP36, ZFP36L1, ZFP36L2, ZNF683, ZNRF1, ZYX
